Paper: PMC5970437
Gene lists read by software from the paper's tables and supplementary files (Rummagene). Names were converted to human gene symbols, whatever the organism studied; row order is not kept.

Column: 12864_2018_Article_4773.nxml--F1_vs_N1; 12864_2018_Article_4773.nxml--Unnamed_3; 12864_2018_Article_4773.nxml--Unnamed_6
Caption: epithelial cell differentiation through negatively regulating the expression of KRT6A, UPK1B and TCF21, respectively. Gga-miR-15**7**  MiRNA-mRNA pairs with inverse expression relationship between the L2 and N1 groupsJAK3PDLIM4LIMD1CDK6UPK1B
Genes (11): PDGFA FGF2 PRLR SHH SPEF2 BMP2 TGFB1 EGF WNT3A CRABP1 BMP7

Column: 12864_2018_Article_4773.nxml--Gene
Genes (5): UPK1B JAK3 CDK6 PDLIM4 LIMD1
